Paper: PMC12180985
Gene lists read by software from the paper's tables and supplementary files (Rummagene). Names were converted to human gene symbols, whatever the organism studied; row order is not kept.

Column: BLOODA_ADV-2024-014495-mmc1.pdf-1-Genes
Genes (35): TACSTD2, CSTA, LY6D, PKP1, ANXA8, CCL27, CD207, KRT5, SFN, CASP14, TRIM29, AP3B1, KRT10, FXYD3, COL7A1, MZT2B, FGFR3, DSG1, KRT14, PKP3, PERP, CLDN1, CTNNBIP1, PLCH2, ITGB4, CA12, IRF6, ESRP1, HLA-DQB2, PTPRF, POU2F3, EMP2, SIK1, RHOV, DMKN

Column: BLOODA_ADV-2024-014495-mmc1.pdf-2-KRT1
Genes (39): IFIT3, SLC2A1, DAPL1, ALS2CL, JUP, SCO2, HSPB1, FLG, SH3RF2, AHNAK2, COL17A1, LAMB3, NECTIN1, DDR1, KREMEN2, KRT2, DSC1, LTF, S100A16, PRODH, FGFBP1, GATM, TP63, GSDMC, DSC3, DST, DSP, S100A14, KLF5, MMP28, IFI27, SERPINB5, S100A8, TYMP, DSG3, CXCL14, SPTBN2, ST14, GPC1

Column: BLOODA_ADV-2024-014495-mmc1.pdf-3-CTSC
Genes (31): IL7R, PGGHG, PCOLCE, CD14, LEF1, ITK, INPP4B, ZNF506, LMO4, SLCO2B1, SORL1, FSTL1, SYNRG, CEP85L, THY1, C3, DOCK8, GIMAP2, TBC1D10C, PRRX1, CD163, TMC8, SELENOP, RAB37, ARL4C, RNASE1, LIMD2, ARHGAP4, ATP2A3, IGFBP7, FOLR2

Column: BLOODA_ADV-2024-014495-mmc1.pdf-4-COL6A3
Genes (14): MMP9, MME, CCR4, SPARCL1, ADAMDEC1, CCL19, TESPA1, CCL18, CLU, CD40LG, F13A1, IGLL5, GIMAP7, KLF2

Column: BLOODA_ADV-2024-014495-mmc1.pdf-5-Unnamed_0
Genes (16): ITGB4, KRT10, KREMEN2, HLA-DQB2, JUP, KRT14, FXYD3, KRT1, FGFR3, GPC1, KRT2, KLF5, IRF6, FLG, HSPB1, KRT5

Column: BLOODA_ADV-2024-014495-mmc1.pdf-7-Unnamed_0
Genes (37): ASS1, KRTAP19-1, NICN1, KRTAP12-3, ZNF616, ZNF625, ZNF816, ZNF493, SUMO4, DUX4, ARHGEF15, KGD4, ZFP57, SIGIRR, ZNF714, PRDX2, ZNF66, ACAT1, CST3, ZNF830, IST1, PMP22, SESN2, ZBTB4, PHAX, PRMT8, RPL10L, CHRNB4, ZNF506, NHLH2, GBA2, UBB, DHRS1, LYRM2, ZNF140, PRAC1, ZBTB46

Column: BLOODA_ADV-2024-014495-mmc1.pdf-8-KCTD21
Genes (42): PCM1, CAMK2N2, DRD4, MBD6, C1D, TET3, ZNF723, CLN3, EPC1, LIPG, ZNF703, FGD3, UPF3A, ZNF761, GSN, PCGF3, CDC50A, PTP4A3, ZNF684, ZNF208, DNAJB2, ZNF669, ADAM15, SHF, NUDT14, TMA7, OR5L1, PIK3R1, NFYA, PIN1, ZNF346, TMEM106C, CYP2D6, TMEM50B, RAB12, CLDN25, NXNL1, JOSD2, PRXL2A, SIGLEC16, STBD1, ARL4A

Column: BLOODA_ADV-2024-014495-mmc1.pdf-9-APCDD1
Genes (44): KRTAP5-8, DUX1, ALG10B, TSLP, NXF2, GLG1, DPP8, ZNF93, DPY19L4, USP12, C4orf46, PARP8, ACSF2, DEGS2, LAMA4, PRDM5, ORM2, ZNF845, RRH, HERPUD2, CCNL2, ZNF587, CPTP, TRIM48, LYPD6, DNAJB1, CTBP2, MFN1, SPDYE3, TAGLN3, OR7E24, AKR7L, TP53BP1, CLEC10A, UTF1, CD2BP2, GLI3, SLC24A4, ZNF470, BRD7, NSA2, LINGO1, FOXD4L5, ADIRF

Column: BLOODA_ADV-2024-014495-mmc1.pdf-10-JAG1
Genes (44): MKRN3, PEX13, IMPDH1, METRN, FAM86B1, GAL3ST2, PGRMC2, DAND5, MBD3L2, UBALD1, SSX3, OR2A2, PLEC, ECHDC2, ULBP1, TMEM129, ITPKC, PHKB, HAUS5, CDKL4, KRTAP9-2, OR2T8, PROM2, RNF212, ROGDI, LRRC37B, SACK1C, TACC1, NHERF2, GJC2, SLC33A2, KRT18, ZNF512B, EIF4A3, KRT1, SYNGR4, ARHGEF1, CYP4F12, PEX6, LRRC37A2, WLS, ZNF343, TSPAN33, ZCCHC10

Column: BLOODA_ADV-2024-014495-mmc1.pdf-11-PRR29
Genes (42): MUC17, MYO5B, RASGRP1, CAV2, PHF6, C8orf74, SLCO3A1, CLN5, PROS1, BMERB1, GLIS2, GABARAPL1, FCF1, CYLD, GOLGA6L9, SCD5, NOS2, TMEM171, SGCA, LDLRAD4, ITM2C, PARL, RASGRP2, NFIX, CSNK1A1, ZBTB20, TRIM51, GOLGA7B, TEDC2, C1S, PMEL, HMGCLL1, NUTM2G, LGI3, CTSK, LMBR1L, DTD2, SERPING1, ZNF383, XRCC2, CPVL, VPS72

Column: BLOODA_ADV-2024-014495-mmc1.pdf-12-IRX3
Genes (43): CD52, ZBTB16, PKNOX2, VAT1, PRB3, KLF2, CMKLR2, ZNF257, ZNF391, NPFF, TMEM213, DAGLA, CCDC184, KRTAP5-1, TMEM150C, ZNF540, CERS4, EDARADD, CSF2RB, HOPX, SP7, TNFRSF19, ACTRT2, MYB, SLC32A1, VSIG8, HOXD4, MUC5B, KCNK1, FKBP1B, SDS, KRT8, OR4C13, OR14A16, TRIM49D2, SPAG11A, JARID2, PRR32, ELN, QDPR, PCMTD1, HPS5, BTN3A1

Column: BLOODA_ADV-2024-014495-mmc1.pdf-13-CSF1
Genes (42): NT5DC4, CYBRD1, TUBB8, MRPL21, ITPKB, PCOLCE, GOLGA6L6, TRIM22, PDCD4, RRP8, OR4F21, KCNK2, CBLC, HLA-DQB2, MARCKSL1, TMEM63A, OR9Q2, ZSWIM5, PLPP3, ANKRD18A, KCNE1, USP17L17, SLC16A12, ERICH4, IDH1, FABP1, C1R, GAS6, RAB6C, TRIM64B, ITM2B, USP19, SH3BP5L, NCK2, MID2, HSD3B1, KIAA1671, CCDC110, SIK3, POPDC2, CLEC17A, NELL2

Column: BLOODA_ADV-2024-014495-mmc1.pdf-14-ITGB2
Genes (43): ID4, IRGM, TMT1A, VCAM1, CD3G, INA, ZNF705B, SLC23A3, TBC1D13, GH1, MOCS1, CCNYL1, ZNF586, ITGA6, FAIM2, ZNF776, TXNIP, FBLN5, OR4F17, KCNK7, ZNF350, RERGL, NKD2, ZNF101, KLRC2, ANKRD30A, BANK1, A2M, SPRY1, OR2A7, KRT10, GPR15, ARHGEF35, REM1, FSTL1, ZNF799, TPCN1, GUCA1A, CPLANE1, FBXW12, OR4C12, EVX1, GLIPR2

Column: BLOODA_ADV-2024-014495-mmc1.pdf-15-FFAR4
Genes (43): RNF180, SNED1, SLC5A12, MYBPHL, ZNF674, ZAR1L, CREB3L1, PRAMEF1, KRT38, BDH1, ITPRIP, LTBP3, ENOX2, GPAT2, RTP2, TPST1, OR4N5, CD79B, OR2J3, KCNK9, MATK, TRIM43, ZIM3, AMPD3, GOLGA8J, HPGDS, NKX3-1, MAL, CPNE5, LRRK1, OR2A4, TRIM38, EPSTI1, SNCG, CD1C, HOMER2, LAMB2, TSC22D1, TBC1D4, PLCH2, PTGDS, FHL1, IFNA16

Column: BLOODA_ADV-2024-014495-mmc1.pdf-16-H1-7
Genes (44): ZFYVE21, DCAKD, NPNT, CCL3L3, AOAH, CCDC80, IGFBP7, ZXDC, CRTC1, MYBPC2, NMUR1, USP17L7, FBXO24, VXN, OR4C46, IFT54, ZNF253, FANCC, ARSA, HYAL2, COL6A2, OR8J1, LY6E, GAL3ST4, ZNF841, ADAMTS3, CD34, ASCL4, ZSWIM3, OPRL1, GOLGA8S, ARHGAP42, CX3CL1, SOX3, CSF1R, HYI, IL33, IL38, PARM1, CD5, RBFOX3, PEAK1, ULBP2, TACC2

Column: BLOODA_ADV-2024-014495-mmc1.pdf-17-ZNF444
Genes (42): FGL2, CDK15, MRGPRX4, ZNF578, ANK1, SYT2, CRIM1, CIMAP1A, C3, DSC1, SCRN1, UGT2A3, HLA-DPB1, COL6A6, SYTL1, SPAAR, OR5H15, DMKN, DMRTA2, CSF2RA, TNFAIP2, PPP1R1A, KLHL36, TSPAN32, COL6A1, ADAM32, GSG1L, PRRX1, KRTAP10-2, PAM, GJA1, WFDC2, TNXB, MINDY4, OR4N2, PREX2, PARVG, HCRT, PRKCH, CLEC12B, ACCSL, GFRA1

Column: BLOODA_ADV-2024-014495-mmc1.pdf-18-LHFPL6
Genes (42): RUFY3, ZNF670, DRD3, GIMAP1, PCDH11X, TMEM63C, MRGPRX1, AGAP1, GOLGA8F, ZNF765, KCNK13, P2RY14, NCCRP1, FOXQ1, OR11G2, CCDC102B, UBTFL1, NOL4L, RNF208, CD40LG, NOTCH3, WNT3A, THY1, ZIC1, ARHGAP9, GRAP, TPPP3, OR8D2, PLEKHH1, CAV1, LY9, KRT2, KLRC4, OR51F2, CCM2L, IGSF21, TMEM200A, MYLK, MPP2, SEPTIN1, OR2S2, PITX1

Column: BLOODA_ADV-2024-014495-mmc1.pdf-19-DCN
Genes (45): SYNPO, CD164L2, ANXA8, COL1A2, RFX7, KRT14, P2RY12, SCEL, RAP1GAP2, BIRC3, KLF5, SALL4, MRGPRD, ANKRD60, PTCH1, KIAA0825, OR2T35, FLG, TMEM54, CCL27, HLA-DPA1, FCGBP, MAGEA12, TRIM49B, WWTR1, TTYH2, MFAP4, FGFR1, GLIPR1, CP, FGFR2, SELENOP, LAD1, SPARCL1, SIGLEC1, ADGRA2, GAGE1, GYPB, PGA3, GIMAP7, USP17L15, PRR9, INHBB, MORC4, RHPN1

Column: BLOODA_ADV-2024-014495-mmc1.pdf-20-SLC10A6
Genes (43): CCL19, HDGF, KRT5, ATG12, MGP, KRTDAP, GPC1, SPRR2B, LDHAL6B, PKP1, LONP1, STX6, HCN4, DTNA, TRIP11, MAPKAPK2, INPP4B, CCL22, SPTBN2, SSRP1, SFN, R3HCC1L, RTP4, GLUD1, TRAPPC10, STX3, DSG1, AHCYL1, LYZ, COL7A1, TCF7, GSDMC, RAB8A, RUSC1, COL17A1, DDT, TMEM98, CCDC59, SLC25A3, CALML5, SLC52A3, THAP3, RPS6KA5

Column: BLOODA_ADV-2024-014495-mmc1.pdf-21-MASTL
Genes (43): FAM111A, ATRX, PABPC1, ATXN7L3B, PFN1, SOAT1, CEP55, PPP4R3A, NDUFA13, WAS, NPM1, SLC19A1, SEC22C, PTPN5, PRDM13, NDUFAB1, IRGQ, PLK1, SNRPN, JMY, H2BC12L, DDX21, SMIM7, CSNK1E, H2BC14, FIBP, PALM2AKAP2, ELAVL1, PARP1, RAD23A, MZT2A, NOL8, CDC34, SEC14L1, SNRNP40, LPCAT4, PGAM4, PGAM5, LCP2, MTPAP, PLOD1, H2BC26, ATP5MF

Column: BLOODA_ADV-2024-014495-mmc1.pdf-22-H2AC13
Genes (42): ARPC1B, MRPS2, TXLNG, ELOB, ORC5, BRAT1, NDUFB10, CDC73, PNLIPRP3, SARS1, TNFRSF8, PDIA4, KLF6, WRAP73, CDC7, ALDOA, OAZ1, ITGB1BP1, MLLT10, STT3A, EXOSC5, LPXN, H2BC15, NCAPG2, MAPK1IP1L, NOP16, RNF220, KIAA2013, RBBP8, RAD9A, RPS17, SDHAF2, CPSF2, RRP7A, NDUFS6, TPR, RPN2, KIAA1958, PLEKHA5, SLC25A46, RNPEP, POMGNT1

Column: BLOODA_ADV-2024-014495-mmc1.pdf-23-ARHGAP11A
Genes (40): KCMF1, ARF1, MBD2, TK1, ARL6IP5, H3C15, NFKBIL1, PDP1, CAP1, THOP1, MAST2, SRM, HINT1, HARS1, GGT1, PPIF, BUB3, TRPM7, PARK7, CCNC, CLASP1, NDUFB2, FAM120AOS, CDKN2A, TRIM26, SMARCC1, H4C3, TOR1B, SLC16A1, CAPN10, SLC25A20, RHOA, ACSL4, UQCRHL, H2AC21, TMEM209, RFNG, PIGH, BCL2L12, GPR108

Column: BLOODA_ADV-2024-014495-mmc1.pdf-24-RMDN2
Genes (42): RBBP7, TMBIM6, F8A2, NDUFS8, MAD1L1, PTMA, YBX1, SPDL1, TARBP2, CDC45, FANCD2, H3C4, CDCA8, CENPO, GET1, KNL1, H4C8, GTPBP4, SVIP, PARP2, POLR2G, NOP56, AIRIM, TBCB, NAA25, CDAN1, ANKRD28, SYNE3, ATP2A2, VAMP3, CENPK, H3C2, MOB3A, DCPS, ACOT7, CNOT6, ENOSF1, SMARCA4, BSG, PKMYT1, DTYMK, DKC1

Column: BLOODA_ADV-2024-014495-mmc1.pdf-25-CEP63
Genes (43): UBE2M, SLC35B1, THAP1, H2AC12, TM4SF20, CCDC93, H4C4, CELSR3, LMNB1, H2AX, H3-3B, TFDP1, ZNF75D, STX11, LPIN1, SRPRB, WDR1, EMC1, UBE2S, CCDC124, NSD2, JPT1, HSPD1, LRFN4, FLNA, RLF, H2BC5, CTSL, TCF3, ABCD2, H1-5, NELFE, H2AZ1, H2BC4, DNAH17, PRPSAP1, PPP1CA, NUDT7, TMEM41B, FTH1, FUT8, RPLP0, SFXN1

Column: BLOODA_ADV-2024-014495-mmc1.pdf-26-ZNF696
Genes (45): H2AC25, RGS16, H1-4, DCXR, SLC9A9, TRIM74, ETV1, TUBB, PDCD2, H3C10, CBX3, RRBP1, RAB5IF, BARX2, H2AC19, TOP2A, ENO1, H2BC11, XYLB, BCAT1, PSMB2, CPLX1, HNRNPAB, RAC2, IL23R, SPC25, KIF11, HSCB, BBLN, AURKB, H4C9, OR2T1, FAM50A, GAMT, POLR2J3, IL21R, FASN, TIMP1, PCK2, DACH1, DOCK2, DUSP26, MIF, H2BC10, VKORC1L1

Column: BLOODA_ADV-2024-014495-mmc1.pdf-27-AHSG
Genes (45): CMC1, PRDX1, H2AC15, H3C8, RPS2, UHRF1, H2BC17, H2AC6, WDR90, MKI67, FIGNL1, IARS1, HOMER1, H4C12, ANKRD33, CDK1, NOL3, MTOR, RORC, BATF3, LGALS1, CCNB1, H2AC11, RANBP1, CCDC126, CCNA2, CALHM3, SLC1A4, RNF213, AIM2, H2AC16, SUPT7L, H2BC3, PTBP1, TOX2, MYEOV, TUB, UBE2C, C18orf54, MSC, CPPED1, LCP1, CDKN3, H2BC13, CREB3L4

Column: BLOODA_ADV-2024-014495-mmc1.pdf-28-PPFIA2
Genes (43): PRDM8, JAKMIP1, H3C7, NOD2, DNER, HJURP, SULF1, H2AC17, PKM, CDCA2, GPR65, APOBEC3B, H2BC18, SMARCA2, RPL13, CNTLN, H4C15, H4C2, IL26, H3C3, BRCA1, RFWD3, OTOF, PCNA, RRM2, PCLAF, H2BC9, MAD2L2, NME1, H2BC6, CENPM, H3C13, PEX14, MSRB2, H1-2, H2AC8, DDX4, WHRN, CRACDL, S100A11, H2AC7, CCR10, MYO7A

Column: BLOODA_ADV-2024-014495-mmc1.pdf-29-MYBL2
Genes (32): GLUL, IFI30, C12orf75, PRF1, CEP128, LRFN2, RADX, LGALS3, DHCR7, ALDOC, MT2A, TMOD1, FUT7, H3C12, RGS9, CCR6, COL12A1, H1-3, IL17F, S100A4, H2AC4, SPP1, GRAMD1B, IL2RB, RPS4Y1, TRARG1, H2AC14, MMP1, H2BC8, RHCG, SLPI, STMN1

Column: BLOODA_ADV-2024-014495-mmc1.pdf-34-Unnamed_0
Genes (35): TFRC, WIPF1, CORO1A, SERF2, C1GALT1, DNAJC8, GRK2, RAC2, PSTPIP1, TIMP1, SPINDOC, CANT1, JAK3, COPS3, ATF6B, GMFG, MBD3, ANP32A, RPS6KA3, GTF2A2, BIRC5, MAP4K4, CCR10, EXOG, ENTPD4, KCNAB2, LPXN, UPK3BL2, PPP6R1, AGFG2, UBE2V1, PLCB2, LDHB, VOPP1, ARMC7

Column: BLOODA_ADV-2024-014495-mmc1.pdf-35-CREBZF
Genes (10): SCARB1, PARP1, TIMM23B, TARS1, GOLM2, ING1, DAP3, TAF8, OSGEP, FKBP8
